Paper: PMC4872080
Source: Rummagene, which extracts columns of genes from supplementary tables. Genes are given as human symbols even where the study used another organism, and not in the table's order.

Column: supp_gkw048_nar-02849-met-n-2015-File010.xlsx-Table_S18-Table_S18_List_of_RBPs_and_miRNAs_for_which_co-occurrence_analysis_has_been_performed
Caption: SUPPLEMENTARY DATA
Genes (5): IGF2BP2, IGF2BP3, QKI, HNRNPL, PTBP1
